Paper: PMC6921362
Source: Rummagene, which extracts columns of genes from supplementary tables. Genes are given as human symbols even where the study used another organism, and not in the table's order.

Column: mmc1.xlsx-Table_S1-Table_S1_Gene_expression_signature_of_EpiCC_and_MesCC
Genes (2140): SPOCK2, PHYH, IGFBP3, PSAT1, GLRX, TAF7, ASPH, ACTG2, HKDC1, SF1, SUSD6, PTH1R, CXCL10, ARHGDIA, EIF4EBP1, CTNS, DOCK2, CPA4, TMEM164, ATP6V0E1, CD96, GAS6, TRIP6, ATP2A3, FECH, RBKS, SPG21, DAB2, GRB14, CCN4, ACAD10, PRKACB, CD59, C2, USP46, TM9SF1, AVPI1, HIP1R, CPS1, AIDA, MKLN1, PSTPIP1, NKIRAS2, STIM1, FOXN3, ZC3H12A, ACOT11, SEMA6D, BTBD7, ACKR3, CERS6, NFS1, PPT1, RIPK2, DDI2, DENND5B, SERPINF1, PNOC, TMEM156, ME3, DMTN, WNK1, LGALS9, CLEC11A, SLC15A3, ENTPD5, ARHGAP8, ENG, PATJ, TCTN3, DR1, RAC1, NCF2, SUCLG2, SELPLG, MAN1C1, UBE2A, PTGS2, PPP1R13B, OTULINL, HMGA2, DRG1, DEK, ATG2B, MN1, SLC16A1, CLINT1, AVEN, FLNA, ACADSB, CTNNB1, PHF21A, EPS8L2, RBMS2, NES, RND2, FPR3, NPR1, PLAUR, MVK, CYP2C19, PMS2, PTGIS, ACO2, MICAL2, SC5D, KIAA0319L, TREM1, SLC6A12, ADAP1, EDA, MAP1LC3C, PDGFRA, HK1, WBP1L, ZNF76, LTBP2, RMDN1, NT5C2, JAM3, TMSB4X, PAK4, RNF130, ROBO3, SLC27A6, PPARA, TOX, ERVMER34-1, EPB41L4B, TMEM258, TM9SF3, VSIG4, PRSS16, CCDC47, HCK, ITGB1BP1, PLIN3, SP1, CHIA, MCAT, CD48, ARPC5, MTCH1, IGK, MGP, PDGFRB, GASK1B, MAPKAPK2, PASK, SLC5A6, NUP50, FNDC3B, RNASE6, IQGAP2, LAMTOR5, NOS1, NXN, SYT11, DDX52, GOLM1, PRKAB1, CRABP2, SGK2, SP110, CPB2, PDGFD, MTMR12, CLDN22, CASP6, CCL11, GNE, GLCE, CRELD2, HSD17B6, RARRES2, CHI3L1, FABP5, LOXL1, PTPRO, HEPH, CYBB, AP1G1, FAM168A, ADAM22, MLH3, REEP5, NR2F1, PCBD1, COBLL1, GJB4, NPLOC4, A4GALT, TIMP1, IL4R, MED9, CDH13, LILRA6, KRT23, PPP1R2, RETSAT, CTSW, SH3GL2, RAB32, CHST2, MLXIPL, PRR13, GCNT2, SUZ12, OXSM, STK38, MSC, CSTA, RPL18A, MECOM, RPN2, C1S, HPS1, FAT2, ENOSF1, AIM2, GATA6, EPB41L3, GON4L, BTN3A2, CALHM2, VEGFC, POR, GIMAP6, INAVA, NPEPPS, SPAG1, BPGM, PTHLH, KMO, TSPYL4, GYS1, BET1, HMGCR, SLC30A5, SDK2, EXTL2, RAB9A, ST3GAL5, THY1, FXYD5, ANKRD36, GPR171, BLNK, LRCH4, JPT1, FER, EML2, KPNA5, ACVR1, MOCS1, ICAM1, LTBP3, TMPRSS4, CD300A, PRSS23, DNAJC22, NLGN4X, STAT1, SLA, NOD2, MAPK8IP2, PLK2, HLA-B, SSH3, BSN, ATP1B1, CDKN2C, LPIN2, PLEKHG3, ASH1L, DAG1, CNTRL, ASAH1, PSMB8, APOL3, PDCL3, FBXO17, ZNF337, CFH, BCL2A1, H1-10, TGOLN2, PCDH9, TLR4, RAB8A, TSC22D3, TASOR, HILPDA, NBEA, IL2RB, TMEM45A, RNASE2, TMEM62, DEGS1, ALOX5AP, RECQL5, NPL, RIOX1, COL5A1, CMKLR1, TANK, MRPL34, RNF170, HPGD, COL1A2, IDH2, LAMP5, PDE4A, CEACAM6, TTC38, PPP1R16B, TMEM209, PVR, PLXNB1, ANO1, UGGT1, ZYX, TUBA1A, MFSD1, KANSL1L, JADE3, GM2A, COMMD3, SYNE3, GNB2, FCGRT, CYP4B1, ACACA, TMEM63A, ARSB, RECQL, DNM1, TPP1, FAM111A, SDC1, ARID5B, TSPAN2, LCP1, RAD23A, TTLL12, GNS, KIFC3, CTNNA1, MET, ANXA6, TERF1, AP3B2, DIXDC1, KCNAB2, TDO2, KNG1, MBNL1, SAMSN1, PLAAT4, GSE1, SCG5, RTN1, RPRD2, SDC3, IL27RA, RNF19B, C1orf54, ACP3, CFHR2, CLEC5A, TRAF1, BTRC, HLA-DOB, WDFY3, EGFL6, FKBP10, ALG6, LAMB1, TGM5, LIPA, EPHX1, AOC3, ARAP1, GUCY1B1, CANX, AGO3, UBAP1, ATP8B4, TGIF1, FXYD2, GLDC, PSMB10, AMACR, MLPH, SAMD9, SALL1, ARHGDIB, ADIRF, S100B, CRISPLD2, SDC4, MS4A6A, GTF3A, OGN, TMEM243, TMEM131L, MMP15, GBA3, NDRG1, NPAS3, PDCD1LG2, AP2A2, POSTN, SLAMF8, SLC6A6, FAM216A, MCUB, STC1, LYZ, IL12RB2, ATP6V1A, BGN, PECR, PLA2G2A, EED, NIPAL3, CHP2, WNT7A, TAOK3, MED14, KCTD12, ARSD, NREP, BRAF, PDLIM2, LASP1, SPRY2, CLGN, MED25, ZNF253, MNDA, TXNDC9, SVIL, RAB11FIP5, FCMR, RIBC2, C3AR1, DDR2, CAVIN1, GAL3ST4, CNP, EMX2, ARPC2, MS4A4A, GREM1, RGL1, TRAK2, FGL2, KIAA0513, ATP6V0A1, DLGAP1, FRK, FCGR3B, AAMDC, HOMER1, HEMK2, CRYM, CDK16, HOOK1, NFYB, HS1BP3, TMED5, SLC9A2, FSCN1, DPYD, ITGAM, SNAI2, CSF1, PIM2, SAV1, PHGDH, DENND4C, MDM2, MXRA5, ATP7B, TENM4, NUP214, MOAP1, BEX4, MAFB, TBC1D4, FGA, DESI2, KAT2B, SCML1, IL18RAP, SLC39A8, IGSF3, ARFGAP3, PPARGC1A, CALD1, ERBB4, SLCO2B1, MFAP3L, SLC25A13, ZNF652, NOTCH2, ZFYVE9, PAPOLA, AIMP2, BHLHE41, SLC6A13, GRHL2, SEMA6A, IFFO1, ZNF780B, CD3D, BRD4, UBE2D2, RFTN1, CLEC4A, TRPV2, GJB1, ABCD3, CCDC88A, FADS2, ACTA2, ADAM8, PKNOX1, GOLIM4, IL1B, PLXNB2, CLIC4, PTPN22, NAP1L3, SLC33A1, HLA-DRA, FUT2, SERPINH1, IPCEF1, CLSTN1, PYGL, PLLP, CDC42BPB, BCKDHB, HNF1B, S100A14, NYNRIN, LLGL2, MRPS18A, WASF1, GCSH, MRTFB, APH1B, PMEPA1, SCAP, BCL7A, MRPS31, GNG10, CD69, MEGF9, TNFSF13, MYO1F, GYG1, DOK2, PER3, EFHC2, HDAC1, ANTXR1, MAGEH1, RPL31, PRR16, BCL11B, SRPX, BIN2, CAMKMT, PELI2, ZNF468, TYROBP, NFKB1, LXN, FCGR2C, FLRT3, IRS2, DIAPH1, NPR3, ESRP1, PRR5L, ANXA2, ATP6AP1, SWAP70, SCPEP1, CCDC85B, CKMT2, CDH16, ZNF552, SRGN, SHTN1, PUM1, CFAP45, NFE2, ANXA4, TNPO3, TMEM255A, ZMYM6, ZNF223, CWH43, CLEC2B, KRT8, VAMP5, GDPD3, PRRG4, NOD1, PHACTR4, PLP2, ARHGAP25, XDH, SEMA3C, RUBCN, CTH, DAPP1, VCAN, ANKMY2, GOSR1, SYK, ATP1A1, TWIST1, ATP2A2, FRMD4B, SH2D1A, HLA-DMB, MNX1, RASSF1, THSD7A, OR2F1, STRADA, EFNA1, TPM4, LAP3, PSD3, PALM2AKAP2, ACO1, CD14, ZNF224, BCKDK, CLUH, HLA-DQA1, TP53BP2, LEFTY1, ALCAM, CORO1A, NFIB, NDUFA3, UBFD1, WT1, EPCAM, RUNX3, ANOS1, NEU1, GNA13, CD74, ECI1, BCAT1, ADAM23, GABRG3, STRN, TBC1D2B, PLS3, HAS2, BPHL, KLF4, MSRB1, ARFGEF2, SACS, PPP1R9A, OLFML2B, PRKN, SYMPK, ROBO1, ELMO1, CDIPT, TGFB3, ABHD4, HPN, CLEC7A, LMCD1, FLI1, SLC24A3, GLUD1, STEAP1, PDIA6, HDLBP, BAD, MUC16, UBAP2, SFRP4, WARS2, LOX, FXYD6, PRNP, APPL2, CLEC10A, DCAF15, MAPK12, YWHAZ, TACC2, AIF1, CYLD, CD84, NCSTN, TMEM254, SPTAN1, NID2, IPO4, CD37, SERPINI1, TLR1, RFK, ZDHHC7, HLA-DQB1, TFCP2L1, CD8A, LTBR, RARRES1, LAD1, TBC1D30, MDN1, MYL3, HLA-C, TAF1B, UAP1L1, SLC2A3, COL14A1, FCHSD2, GTF2E1, DNMT3B, HIKESHI, TTLL7, MYCBP2, SH2B3, KSR1, MINPP1, IVD, NCOR2, CD3E, SNX2, APOL1, FCGR2A, VRK3, MPHOSPH8, UQCRH, SLC15A1, SAP30, PCSK1N, FN1, DNAL4, ITGB2, P2RY13, SEZ6L2, RAB38, CCNE1, PIR, ABHD2, TRAF3IP2, PIK3CD, SIM2, MITF, LAMP2, RALGDS, EFS, CDH3, RAB21, CPM, LCP2, MPDZ, CBFB, ATP2B2, COPS8, SECISBP2L, MICA, CRYAB, ASAP1, GPR65, HLA-DQB2, FABP4, CDH9, DKK3, FGR, CNN3, GALNT12, EMILIN1, PLEKHO2, SPINT2, ADAMTS9, DESI1, VPS41, SSPN, SERPINB5, THAP12, FOXO1, MTMR4, BNIP2, AMIGO2, CSTB, CCDC90B, DHRS7, LPCAT4, VSNL1, IKBKG, PTPRE, COL8A2, PEX1, TCEAL1, ZNF350, PMM2, CD163, PODXL, STAT4, CDC42EP3, CCR1, LRP1, IL7R, MCCC2, WDR91, ETV1, IFIH1, FBLN1, OCLN, CWC25, ITFG1, TBPL1, CLCN5, GALT, FPR1, PRPF6, COL4A4, ARMH3, SLC16A3, OPN3, HLA-F, PTGER4, FGFR4, CXCL12, TIMP3, JUNB, MTOR, PPP2R1A, PHTF2, PLEK, EMP1, RGS1, LAT, COL11A1, F2, TAGLN, CLEC2D, LEF1, GNA15, BBOF1, PANX1, SUPT20H, ITGB4, RUBCNL, NCOA2, ZNF471, NDUFA6, TAP2, ARL4C, IDS, C4BPA, PRRG1, PLA2G7, TCF4, ARHGEF9, FUT4, SLC35F6, SLAMF7, ID2, CYB5R3, FGB, OMD, DOCK4, ELOVL1, HTRA1, NMI, UAP1, COA3, ARHGEF40, IFI44, BST2, SH2B2, NPHP1, FZD2, KIF3B, ALDH6A1, PRRX2, BABAM2, CCL3, CYP2C18, PTPRM, THBS1, NAGK, IL10RA, LMOD1, ITPK1, MPPE1, CD44, EVL, OFD1, GRB7, C10orf88, PBX1, LDHB, ZNF518A, IL32, ANKH, CTPS2, SLC36A1, ATP11B, WIPF1, SMAD7, PANK3, ZCCHC24, ZNF280B, USP33, BACE1, PPM1B, PCYOX1, CAVIN3, ITGA7, EIF4ENIF1, CUTA, BID, KLHDC2, MPC1, DYNLRB1, KLF7, BMERB1, HAVCR1, PTMA, WDR41, C1orf216, COL18A1, CCL4, CXCL8, MEF2C, PDIA4, NIPSNAP1, ZBED2, TFRC, NCOA3, SCNN1A, BTN3A3, GGTLC1, CELSR1, OSBPL8, HK3, LILRB1, GRB10, PMP22, TPST1, TP53I3, PCCA, ISLR, RALGPS2, RAI14, CD52, SLC8A1, EPB42, LPXN, SLC35A3, PPFIA1, COL3A1, IVNS1ABP, CSF2RB, GZMA, FGFR3, FDXR, CRYL1, CXCR6, ABHD14A, LAMA5, ITM2B, N4BP2L1, KIZ, COL6A2, SNX24, MARCKS, TFAP2A, LRRC19, FNIP1, EHD2, GPR137B, GABARAP, TRIB2, GGT5, LY96, NPDC1, ZNF354A, RASSF4, EFCAB6, COTL1, SLC20A2, CCND1, APPBP2, PGAP6, JCHAIN, TXN, LIPG, RBM47, NME5, CD2AP, USH1C, FHOD3, WDR25, GADD45A, KAT7, ITGBL1, COL4A3, CD72, MRPS15, MYL9, MAP1B, PSAP, FGF18, PDE1A, ARID3A, LGR4, C3, ARHGAP44, PFKP, MFAP2, SLCO3A1, CLBA1, HPSE, ITPR2, PALMD, BPNT2, TNFAIP8, LAT2, LGALS1, AOAH, HGD, CTSK, STK10, HMGCL, MYL6B, UBE2E3, BCAM, ITM2A, PFKM, GIT2, AXL, CYP2C9, HECA, CAV1, CSH2, TNS3, KANK2, PIGA, EGFL7, BICC1, NYX, METAP2, GRSF1, ANP32B, IBTK, ZC3HAV1, PLCH1, LAPTM4A, FLOT2, CCNB1IP1, FNBP1L, CDH11, CHRDL1, SLC15A2, CSGALNACT1, NR1H4, GCC2, PDXK, GPR183, ATG13, SCGB2A1, ZNF184, PITPNC1, B2M, ADGRL2, MPPED2, PYROXD1, TOB1, PIK3R1, ATG14, SALL2, NUMB, TLN1, RABGAP1L, DST, DDAH2, TMEM144, TPD52, CAPN10, ABHD11, EEF1E1, ADAM12, MFNG, NBN, CA5B, DCN, ERAL1, DPYSL2, TST, MALT1, MAF, TOR4A, GOT1, KNTC1, CTAGE15, PTPN12, CASP4, MPHOSPH9, CATSPERB, GPHN, ASNS, KIF13B, RAB33A, CNN1, FOLR3, ARHGEF5, RBM7, MT1F, PINLYP, POGLUT1, RARA, DPY19L1, MANSC1, RAD54L2, TARP, EPB41L5, IL21R, PTPRC, PDZK1, RGCC, NR1H3, PTX3, NCAM1, MAX, CDK2AP1, IGSF6, FEZ2, ADCY6, NEK11, LMAN2L, SORBS1, DBNDD2, RHOH, PDE7B, CKLF, PALS1, MYO6, MSR1, ARHGAP4, ARHGEF2, LHFPL2, TCTN1, OXTR, ENOX1, RPS6KA3, HSPA4L, EIF2S2, CD27, M6PR, GIMAP4, AGTPBP1, L2HGDH, ZNF10, REXO2, AEBP1, CD247, GADD45GIP1, PIM1, MEIS1, RAC2, TOM1L1, ECM2, CCL5, ADGRG1, IQCK, EGR2, HLA-DMA, ACYP1, ATP2C1, SLC7A6, XPC, LYPD1, THRB, STX10, CCL13, ALDH3A2, DACT1, GBP1, SLC38A1, GAS7, ZNF217, SYNE1, LNPEP, ACVR1B, MYOF, SLC16A6, RCAN2, HDAC9, IFI27, PIGB, PALLD, LRRC41, B4GALT7, ZNF165, VNN2, ST8SIA4, CCR5, TMEM47, AFF1, PDE8A, TFIP11, TLE1, SLC50A1, EVI2A, KLRC4-KLRK1, AIMP1, ECM1, MGAT4A, CD53, KLRB1, DPYSL3, PUDP, PSMB9, IQGAP1, SLC7A5, DECR1, LTB, CD38, PPP1R12A, PIGP, CERT1, SCRN1, RANBP17, PCDHGA1, LRIG1, ZNF507, CA2, RGS14, TFEC, ZFYVE21, CHN1, PLAGL1, VNN1, SFXN3, NLK, FKBP5, GALNT10, RTN3, ZNF280A, ETNK1, SLC28A2, SEL1L3, ZBED1, AP1M2, SRPX2, CREB3L1, PLXNA2, COL17A1, LDLR, SLC1A3, MILR1, PRKCH, RREB1, GPN2, SLC39A9, SQLE, INPP5D, NANOG, LGSN, CCL18, IGFBP1, UBE2L6, GNLY, CELF2, SCCPDH, EP300, GPR161, TMBIM1, PYY, DENND10, MAPK1IP1L, MAP7D1, TENT5C, WSB1, LUM, CRIP1, GGCX, GPX3, FZD4, PDIA3, CYTH4, DEPTOR, PDLIM3, GGT1, TIPARP, IFT22, ACAA1, SLC17A1, KIAA0040, CD4, BCHE, ABHD14A-ACY1, BHMT2, VPS37C, AREG, ESR1, ELOVL6, TACR3, GLIPR1, MIA2, EBP, DCAF11, COL4A2, TLE5, S100A4, ENTPD1, TNFSF4, SPDL1, HLA-G, GPR143, OSGIN2, MRC1, CDK14, DUSP2, CERS2, NR3C1, CSGALNACT2, OAZ2, ACOT1, PIP5K1B, CNDP2, CLOCK, ATG3, LRPAP1, AADAC, NFE2L3, KCNN4, SFXN1, MTFR1, BCL2L13, TPM2, ATOX1, GALE, GRIP1, TACC1, STK17B, MMP2, ARSL, AFF4, GLT8D2, DHPS, TTC39A, TSPAN1, SPINT1, LIMD1, PRSS8, LILRB4, MYO9A, CDKN2AIP, HSPA9, TAP1, UBA1, OLFML3, CD6, ADAMDEC1, CAPZB, ZNF248, TCEAL4, RSAD2, GLYAT, HMGN4, RUNX1T1, ICAM3, IDO1, GAREM1, DHX40, CSF1R, PLCE1, EFEMP2, DUSP22, XPNPEP3, STRN3, MYLK, TNFRSF17, ANXA11, GBP2, SPATA20, PTN, FEZ1, ARRB2, RAMP1, ECH1, PROM1, GZMK, HIVEP1, TUSC3, HACD3, LILRA2, ATRN, NEK4, VAPB, PHF8, TSC2, CLIC2, FCER1G, CAPN2, RGS4, ITGA4, CPN1, SLC25A15, PRUNE1, GCM1, KLK11, SLIT2, RBP4, CAPZA2, FAAH, HSPA6, BCO1, ERLIN1, TMEM100, UQCC1, VASH1, OXCT1, MAPK14, GGNBP2, PLN, SDS, CHUK, TCF7L2, CDH1, NEBL, ZFPM2, PCDH7, CD86, CARMIL1, ANK2, PITPNM1, SPARCL1, H4C11, PRF1, MTF1, USP9X, DNAH7, TRAF5, TXN2, RALA, GFPT1, RORC, NLRP3, MAGI2, LBP, CPT2, CGA, SERPINB6, TNFSF8, ZNF443, APOE, CXADR, TFPI2, FAM32A, HSPA4, BCL6, ITGAL, ALG12, PGBD5, PTPRG, IMPA2, SPON1, SH3BP4, SPI1, ACP5, PRELP, USP47, EIF2AK3, IFI16, HECTD4, ADCY3, PDE4D, OLFML1, LPCAT3, DYNC2LI1, RHBDF1, MTM1, CCL2, GSTM3, LIG3, TRIM14, RBM38, DLX5, ERBB3, PPP2R3A, SAMHD1, PEA15, PTP4A1, MARCO, RIDA, ATP8A1, OPLAH, MGLL, IFNG, IQCJ-SCHIP1, SHPK, MRPS35, TLN2, COL6A3, CDK5RAP2, GSTT2, LAMC3, NMU, FMOD, CDC42EP1, RASAL1, METTL9, CCRL2, PDZK1IP1, NT5DC2, ICOS, IL18R1, LCK, CYB5B, CDA, CXCL9, KLHL23, CDKL2, ANPEP, TMEM14A, CCNA1, PRKCQ, LDHA, CAST, HBEGF, CCDC198, IRF8, MOCS2, VAV3, TMEM242, PELI1, PACSIN2, ZAP70, GAS1, SLC16A5, ALDH1A1, PLSCR4, TREM2, RASSF9, FERMT2, WIPF2, NCF4, ADGRG2, HOMER3, S100A13, CUX1, C1QA, SPEN, PILRA, DAPK1, OAZ1, IFT38, PIP4K2A, NDN, WASHC3, ECHS1, HLA-DRB1, EPHA4, TOB2, RAD54B, PAX8, ATP6AP2, AGRN, TUT7, SAR1B, GAB2, VAV2, MYLIP, SATB1, SGPP1, FRY, SELENBP1, HSP90B1, GRAMD1C, UBE2W, EPB41L1, PYCARD, PRLR, JCAD, IFNAR2, DNAJC16, NAGA, F11R, ERO1A, PXDN, CEP76, SLC20A1, THYN1, LAMC1, STX3, METAP1, IL17RB, TUBB2A, FEN1, ZBTB24, TNC, LY86, IGFLR1, PGAP1, ITCH, FLNB, SERPINE2, ROR2, FZD6, ARGLU1, SH3BGRL, MPC2, FMO2, FTL, SUGCT, MYH9, PAM, CP, CWF19L1, IFNGR1, RPA1, DNAAF11, TMEM158, ZNF780A, MLLT11, ERG28, SNX4, GPRC5B, SLPI, CD180, NELL2, FILIP1L, NPAS2, GPRC5C, SEMA3A, MAOB, NAB1, NPR2, COL16A1, ARL1, VIM, UXS1, RASL11B, EPAS1, GZMH, UGDH, MMP9, HLA-DPA1, ZEB2, ITGAX, RAB31, GDF15, TNFAIP1, CARD8, VAT1, JAK2, UBE2G1, EID1, GYPC, RHOC, ENTPD6, PDZRN3, BTG3, CCR2, AHR, REC8, AIP, IFT74, MFHAS1, ARFGEF1, CTAGE4, TRPC1, GGH, PLAT, DLX6, POU2AF1, PLXNC1, SSRP1, TBCE, GALNT11, IL11RA, MICAL1, CARM1, ACE2, DIPK1A, PTPRU, CYREN, ASPN, COQ6, CHP1, GNAI3, GLB1, ZNF516, ST6GALNAC5, ROR1, ABCC5, LAG3, GNPTAB, ZNF189, BNC2, GAL3ST1, LGALS3, ACSM3, FOXJ1, FGG, TMEM50B, MAP7, PLEKHO1, EPYC, WDR83OS, AHCY, FMR1, RHOB, A2M, STAB1, PORCN, DDAH1, COL10A1, POLDIP2, KPNA6, TMEM109, POLE3, GPM6B, ALOX5, DMAC2, MRPL19, SPTLC2, CLIC5, DNAJC15, RWDD1, AUTS2, FBXO42, CRLF3, LYPLA1, NALF2, SP100, CD24, SASH1, GNB1, PLCL2, FAM89B, CXCL13, CD2, BAIAP2, PFDN2, COQ4, CLCN7, CERS4, TRAF3IP3, PRKD1, LAPTM5, NPTX1, DENND2B, JUN, FAM149A, SELL, MAP3K5, BASP1, CDKAL1, NR4A2, TCF3, TCN2, INHBA, PAK6, CCL8, WARS1, SNAPC1, ELAPOR1, HEG1, CTSA, CNNM4, GMFG, PTMS, CDK4, TGFB1I1, ID3, IL2RG, ABR, THBS2, CXCL11, PHF11, RNASET2, ATP11A, CCDC69, UGT1A1, GIMAP1-GIMAP5, RGS2, LOC728392, NUDT1, PSENEN, RCAN3, CRYZ, IGFBP5, KBTBD2, STK32B, DDOST, CCND2, TSC22D1, MRC2, ATG5, FAM171A1, MAPK8IP3, VPS4B, NKG7, TNFSF14, GNAI1, PIGK, ARL6IP5, ADORA3, UBL3, PTTG1IP, MFAP4, CH25H, TPM1, BTBD3, AFTPH, KIF5C, GRAMD2B, SNX5, GLYR1, APOC1, NABP1, ZMIZ1, MRPL24, PLOD1, MEIS2, LDAH, MRTFA, CD8B, MLYCD, NAALADL1, RTL8C, SEC14L4, PEX7, GPR19, GPC4, ME1, CDH2, VPS13C, TMED2, PRKCB, MAL, PPP1R14B, SLC39A14, JUP, BACH2, PROS1, ENTPD7, COL5A2, LMAN2, TGFBI, FLOT1, ARHGAP1, EFR3A, COQ9, ZNF587, LITAF, RAB8B, EMP3, GPI, TBC1D8, CCDC134, SEMA4A, SLC7A2, IGF1, TNPO2, DNAJC1, MCM9, SERPINE1, ACTN1, INPP5F, AGFG1, TMEM126B, APLP2, BMP2K, ARSJ, TASL, PRKAG2, EEF1A2, SLC3A1, TPD52L1, PLAU, CSTF2T, FAP, B3GNT3, CNNM3, SIDT2, TLR7, NDP, CDR2L, RBPMS, WWC1, RECK, B4GALT1, ELK4, C4A, IL15RA, TNFRSF9, KCNK2, WWP2, AKAP11, ZNF33B, PNP, QTMAN, IKZF2, KANK1, SPARC, ELMO3, POU5F1B, ERMP1, CD99, CST7, FERMT1, EVI2B, PDZD2, IRF4, CCN2, CYB5A, RDH11, EFNB2, LMTK2, CRTAM, EDNRA, ACSL5, KLF9, PDLIM4, P2RX7, MAPRE2, FYN, QSOX1, CAAP1, VTCN1, BBS4, ORM1, VDR, DCPS, DIO1, PEX3, STAT3, SLC22A5, COL4A1, LHPP, RHEB, NCALD, BTK, LMNA, DHX32, GSAP, LGI2, TMX4, PARD6B, CITED2, SPATS2, ADM, DEFB1, RCBTB1, DDRGK1, DOCK10, MAOA, GZMB, RPL7, SASH3, STK38L, CPED1, GALNT14, BNIP3, GEMIN8, OGDHL, FAM47E, SULF1, SLC16A4, OSTF1, CDS1, PTPN14, CCN1, GABARAPL1, SLC7A9, EZH1, PDS5B, ACADS, SIDT1, LILRB2, STUM, CASP1, PPCS, PTPRF, INSL4, FKBP4, PPM1D, PDE9A, ABCC6, RAB2A, ZNF268, TUFT1, VCAM1, EYA2, ARG2, PAFAH2, SYNE2, BATF, GPATCH1, CNOT6, KRT15, NET1, SECTM1, BTN3A1, RPP25, ATF7IP2, LST1, ERBIN, ERP29, ITSN2, RNASE4, ZHX3, RND3, DNMBP, DNAJC12, PBLD, PLA2G4C, GRAMD4, DHCR24, STK3, POU5F1, TRIP4, CTDSP1, CBY1, ALDH18A1, ARHGAP15, C1R, SULT4A1, FLRT2, AHNAK, MCOLN1, MYH11, EAF2, COQ2, COG2, ATRNL1, PGAP3, ARHGAP17, MATCAP2, SLC17A5, HYAL1, CXCL2, KCNJ16, TSPAN4, SRC, LRRC32, S100A12, ESRP2, IL15, PC, LPAR6, LAIR1, CIT, SCMH1, AKIP1, ETS1, SUOX, TNFAIP3, CLDN3, TRMU, KLF2, TALDO1, S100A3, IFT56, SARS2, ATPAF2, CSRP1, MAN1A1, NF1, NCKAP1L, CBR3, GNAI2, FCGR2B, ZCCHC8, CYTH1, MAGT1, QPCT, RRP9, KCNMA1, PHLDA1, COL1A1, CBFA2T2, CTSS, FBXW2, PDHA1, PPIL2, ANXA1, ARL5A, CLNS1A, TNNI3, AGO4, FBN2, ARHGEF6, STON1, ABHD3, CPZ, HMGA1, SLC17A3, KRT7, ALDH8A1, ERBB2, TM6SF1, LBH, P3H3, ITK, OPTN, ASL, CD200, TRAT1, CSHL1, ARHGAP26, TBXAS1, TMEM260, SHANK2, PCOLCE, PVRIG, SEMA4G, RPL39L, IRF1, SLC31A2, ALDH1A3, RASSF2, RNF138, JADE1

Column: mmc1.xlsx-Table_S6-Unnamed_1
Genes (20): TP53, ERBB2, MET, CCNE1, IL6, CDK12, NF1, AKT2, ARID1B, PTEN, ARID1A, PPP2R1A, SMARCA4, PIK3R1, RB1, KRAS, AKT1, PIK3CA, ZNF217, MYC

Column: mmc1.xlsx-Table_S7-Unnamed_5
Genes (165): PMS1, NOTCH1, EP300, MUC6, POLE, SPEN, PIK3R3, CIC, RAD51C, BARD1, FRG1, AXL, RUNX1, BCL9, NTRK2, CYP2C8, ARID1A, USH2A, FGFR2, HSP90AA1, HR, AURKB, FLT4, CDKN2A, RUNX1T1, CARD11, IRF4, FOXL2, TSC2, MAP3K1, CTLA4, FLCN, PTGS2, NOTCH3, MET, EPHB1, CDK12, RAD54L, KMT2D, BUB1B, NF1, CDK1, PIK3CG, BRCA2, LRP1B, EPHA7, FANCG, AKT2, ADAMTS13, NFE2L2, ROS1, RPTOR, DOT1L, ARID1B, TEK, TET2, ATRX, GATA1, SYNE1, PIK3CD, SUFU, INSR, SPOP, NOTCH4, EPCAM, PRKCA, PALB2, NSD1, CYP2B6, CCND3, SGK1, HSP90AB1, PIK3R1, SMARCA4, CTNNB1, BIRC2, ERBB4, KMT2C, MALT1, TP53, MUC16, PPP2R1A, ADAMTS6, BRAF, PRKN, FANCC, FGF14, MUC4, NBN, RNF43, XPO1, FAT1, ARID2, ATM, PIK3CA, HNF1A, U2AF1, PRKAR1A, MED12, ZNF217, PMS2, RAC1, ERCC4, FCGR2B, RBM10, RAD51B, CYP2D6, FANCA, CBL, SETD2, PTPRD, MSH2, ERBB2, DCUN1D1, PAK3, NTRK1, BLM, ERBB3, IL7R, DICER1, KDR, PSME3, SYK, CD19, PIK3R2, NF2, PRDM1, IRS2, ABL1, PTCH1, BAP1, MUTYH, KDM5C, MDM4, PIK3C2G, APC, MAPK1, STAT3, CD70, PIK3C2B, TGFBR2, KMT2A, STK11, LIG1, ADAMTS9, MTOR, IRS1, PBRM1, IKBKB, ERCC3, KRAS, FAS, DNMT3A, IKBKE, SMAD3, RICTOR, TERT, ADAMTSL1, KDM5A, AMER1, PARP1, AXIN1, MPL, ASXL1, ATR

Column: mmc1.xlsx-Table_S8-Unnamed_5
Genes (201): GATA2, MSH6, IDH2, CDC73, BCOR, MLH1, EPHB1, ADAMTS15, ARID1A, FAS, IKZF1, MALT1, AR, CIC, NOTCH2, CHEK2, ADAMTS1, FOXP1, BTK, FOXL2, CTNNB1, CSF1R, FBXW7, ARID2, EPHA2, DTX1, FANCL, ESR2, MAPK3, PTPRT, LIG3, NOTCH4, U2AF1, RARA, ADAMTS18, FGFR4, TAF1, HNF1A, DPYD, MITF, ALK, BCL2L2, SERPINB4, BRCA1, PDCD1LG2, GNAS, MRE11, CD19, ERCC5, FGF3, PAX5, MSH2, FGFR2, PIK3CB, PPP2R1A, PIK3CG, JAK3, TYMS, PPARG, HIF1A, PIK3C3, HR, GRIN2A, ATRX, IRS2, TNFAIP3, KDM5C, CYP2B6, RET, CDK4, GATA1, DICER1, AMER1, ERBB4, NOTCH3, PBRM1, PRKCG, TEK, SPEN, CDH1, MET, NTRK2, RPTOR, PIK3CA, UBR5, TSC1, BLM, POLD1, CYP2D6, KMT2D, PDGFRA, TSC2, ADAMTS6, TAP1, PTPRD, KMT2A, SMARCA4, EPHA7, INSR, TET1, IRS1, SYNE1, NF1, PTEN, RAD51C, PTPN11, IGF1R, SOX2, BRIP1, RUNX1, TP53, NOTCH1, SETD2, PRKDC, PMS1, PALB2, ROS1, KAT6A, POLE, KDR, SMO, USH2A, CREBBP, FANCA, AXIN2, PDIA3, ATM, PIK3C2B, IKBKE, EPHA5, PIK3R1, SMARCB1, AKT1, PDCD1, BRCA2, CDK12, RECQL4, RXRA, MUC6, LRP1B, ADAMTS9, MYCN, EPHA3, FGF6, NEFH, BCL10, TGFBR2, TBX3, DNMT3A, SERPINB3, MAP2K1, ADAMTSL1, ATR, RHOA, DOT1L, ETV4, NSD1, CD58, CARD11, CANX, SMAD3, CCNE1, MUC16, FANCD2, FAT1, LIG1, FLT1, LCK, NFE2L2, KMT2C, RICTOR, MTOR, CTNNA1, PAX8, ADAMTS13, BRAF, EP300, PDGFRB, FGFR3, MEN1, ERCC3, IDH1, BCL9, CCNB2, SOCS1, PGF, ARID1B, CDK1, PAK3, PMS2, LYN, MAP2K4, CCND1, CDKN1A, JAK1, ZNF217, NTRK3, SPOP, ASXL1, B2M, KIT
